Paper: PMC5400091
Source: Rummagene, which extracts columns of genes from supplementary tables. Genes are given as human symbols even where the study used another organism, and not in the table's order.

Column: dkw545.nxml--Associated_allele
Caption: For nevirapine-induced DILI (**Table 3**)  Logistic regression analysis of candidate SNPs in the nevirapine hypersensitivity replication cohortAAKR1D1CPA6MIR5007KIAA1210ADAM12OR8S1LDLRGC15orf27intergenic5′ of MYCBP2RNF24
Genes (8): LDLR, KIAA1210, AKR1D1, CPA6, TMEM266, RNF24, ADAM12, OR8S1
